Paper: PMC6065326
Source: Rummagene, which extracts columns of genes from supplementary tables. Genes are given as human symbols even where the study used another organism, and not in the table's order.

Column: 41598_2018_Article_29764.nxml--Target
Caption: in a synergistic way, some of which (with higher centrality), as illustrated in Table **3**  Top 10% targets in module 7 ranking by TI and relevant compoundsPRKCAGlyceromonooleate§Mandenol§MAPK3PRKACAEGFRCaffeic acid§Tectochrysin§NFKB1AKT1GNAI3CALM1RAC1ADCY5RHOACAMK2ANRASHRASHDAC1PLCG2CREB1Chrysin§Wogonin§GNAO1CAMK2BQuercetin§RXRA
Genes (20): NFKB1, EGFR, PLCG2, GNAO1, PRKCA, NRAS, RXRA, CREB1, AKT1, CAMK2A, CAMK2B, PRKACA, RAC1, GNAI3, ADCY5, RHOA, CALM1, MAPK3, HRAS, HDAC1

Column: 41598_2018_29764_MOESM3_ESM.xlsx-Sheet1-A_network_pharmacology-based_approach_to_analyse_potential_targets_of_traditional_herbal_formulas_An_example_of_Yu_Ping_Feng_decoction
Caption: compounds (Supplementary Table S1), putative targets (Supplementary Table S2) and relevant pathways (Supplementary Table **S3**)  Supplementary Table S3
Genes (547): FGF2, NLRP3, GRIN1, PLG, DAPK3, ESR1, CCR4, CDK6, CYP19A1, UGT2B7, CHRNA6, HDAC8, GLRA2, PRKCE, CYP27A1, HEXB, BHMT, PTGER3, GRM2, CA5B, REN, PPP1CA, KDR, NADK, NGF, GNAI3, FUCA1, PLA2G4C, GSR, MKNK2, ADH1B, RARB, NOS3, GABRR1, SLC6A11, ODC1, ACHE, GHSR, CHAT, GCLC, CAMK2A, NEU3, ABCC2, CHRM2, RELA, CES2, TUBB3, GART, NR1H3, DRD5, PLA2G1B, ACER2, SLC5A1, ALPG, ADRA1A, TLR8, PTGER2, CA2, FOLH1, CCNA2, CREBBP, EP300, GAPDH, S1PR4, STK11, MGLL, CACNA1B, P2RX3, RARS1, NNMT, TUBB1, ATIC, CA7, KYAT3, MMP9, GRIA4, ASAH1, CDC25B, PI4KB, ACE2, SETDB1, HDAC10, ALOX12, GABRA6, BIRC2, CHRM1, DOT1L, MMP3, ADRA2C, CALM1, EZH2, OPRD1, ADCY10, PRKCD, TYMP, HLA-DRB1, DUSP3, CYP1B1, CASP9, CNR2, GRIK1, GRIA2, POLB, ALPI, PLAU, FOLR2, ALOX15B, FABP2, ADH1A, CASP8, PDE4D, CYP2C9, PSMB3, DBH, CCNE1, HDAC1, HSPA8, FABP3, HSD17B3, CDK5, CTSL, CA9, PIK3C2G, THRB, CHRNA7, SUV39H1, FDPS, SLC22A1, KCNN4, LPAR4, CYP24A1, CASP1, MMP1, AKR1B1, EPOR, ADCY5, PIK3C2A, DHCR7, CA4, CYP2D6, HCRTR1, GSTM1, HPGDS, CHRNA5, HLCS, SLC1A2, CAMK2B, HDAC7, CXCL8, PSMB6, PGR, PSEN2, CSNK2A1, GFPT1, HDAC4, KLK3, GRIK5, NR4A1, ASNS, CDC45, CPA3, MAOA, AMD1, NPC1L1, CCND1, FOLR1, PSMA7, AKT1, GLB1, NCSTN, RXRG, SIRT1, ADA, GABRB2, LDHB, SLC1A1, AVPR2, PSMD14, MAP2K3, PSMB1, PTPN7, IL2, PSMA5, AKR1B10, S1PR2, P2RX4, CA3, FPR3, PDYN, CYP4F2, DAO, CTSC, PPM1A, CACNA1H, PLCG1, CCNE2, TRPM2, OTC, HKDC1, IARS1, GRM1, S1PR3, HEXA, AMY1A, MMP2, SMPD2, PIM1, PDE2A, PSMA8, PSMB5, ABL1, G6PD, XDH, TACR1, MTNR1A, DNMT3B, PTPN6, TAAR1, PTGS1, GABBR1, PLA2G2A, CCR8, ADK, CA1, NFKBIA, CHRM3, DRD1, PSMA6, PYGL, TYMS, UMPS, FGFR1, SI, MCL1, GABBR2, SLC1A3, CDK4, MIF, MPG, CTRB1, XIAP, HIF1A, CPT1B, PLA2G2C, PGF, KYNU, PDE3B, CA5A, ALPL, ABCG2, LAP3, GUSB, PHKG2, NOS2, DUT, GLRA3, NOD1, LPAR5, DTYMK, GALR3, GRIA3, NOS1, DRD4, PLA2G2F, MT-ND4, CA14, CYP27B1, SETD2, CYP11B1, FAAH, DRD2, GABRA5, ACP1, PTGER1, CYP3A4, SRM, NFKB1, VEGFA, PPARD, APP, S1PR1, G6PC1, NLRP1, GABRA3, CXCR1, P2RY2, EGFR, FABP5, NRAS, MTR, CYP1A1, CES1, SPTLC1, ADORA1, GABRB3, TNNI3, ARG1, KMO, CYP1A2, PTK2, TBXA2R, ABCC4, SMO, TNNC1, EHMT2, GPR35, ADRA2B, P2RX2, RPS6KB2, KMT5C, KAT2B, OPRK1, HTR4, NMBR, HPRT1, MAP2K7, FABP4, SETD7, RXRB, SLC18A2, MME, POLL, LPAR3, NMUR2, RORA, CDC25A, DHFR, CNR1, MET, PTAFR, FFAR1, CHEK1, APH1A, SLC22A8, FPR1, GABRR2, IGFBP3, CDK5R1, PPARG, POLG, PGA5, PRKCA, TP53, ADRA1D, CHRM4, CPB1, ENPP2, GBA1, CDA, GGPS1, TLR2, SLC29A1, SHH, C3AR1, PRKACA, KCNMA1, PSMB11, MTNR1B, CAMK2D, ADH7, APH1B, GRM8, CASP7, FSHR, SPHK1, ADORA2A, CTSS, PRKAG1, PLA2G4A, GABRA2, RHOA, PAX8, RAPGEF4, P2RX1, HSD17B1, F2, ADORA2B, TACR3, TGFBR2, IKBKG, PTGS2, PTPN1, HDAC5, ALDH5A1, SLC9A1, GSTK1, CASP3, LDLR, AHCY, EPHX1, HDAC6, ADORA3, CTNNB1, GABRA1, SLC10A1, SPTLC2, HSP90AA1, CTSH, EBP, GRIK3, ALOX5, DPYD, CTSB, ALOX15, MYLK, PNP, HARS1, GNAO1, RAC1, GRM6, P2RY6, PDE1A, CYP2A6, PSMB9, MAPK3, PSMB4, SPHK2, PSMB8, CHRNB3, HCRTR2, HSPA1A, HRAS, EHMT1, MDH1, S1PR5, MAOB, CA6, TK1, SLC18A3, HMGCR, CREB1, CDC25C, PSMA3, IMPDH2, MITF, VDR, MMP14, TAOK1, EPHX2, GABRG2, ADRA1B, GSTA1, TNF, FABP1, RPS6KA2, PLA2G4B, PSMB2, HSD11B2, CASP6, TYR, TBXAS1, PTGER4, QDPR, LNPEP, CA13, ABCC1, CPT1A, ROCK2, CYP11B2, P2RY14, PPARA, DNMT1, CHRM5, DLG4, SLCO1B1, GCGR, PSMB10, FGF1, GLRA1, GRIK2, PTPRF, PDCD4, PLCG2, PLA2G2E, PLA2G10, EIF4E, TLR4, PYGB, CYSLTR2, PTGIR, LTB4R, LPAR2, ADRA2A, HSD17B2, MMP16, PKN1, PTGFR, HDAC2, CHRNB2, P2RY4, CPT2, SLC10A2, ABAT, GRIN2B, CTSG, SLC5A7, TH, GRM3, IGF1R, PDE3A, B4GALT1, NR1H4, RXRA, ABCB1, SMS, RORC, PLA2G5, P2RY12, FUT6, TARS1, IMPDH1, PSMA4, POLA1, GRIA1, PTPN11, PSEN1, SGK2, GGH, RARA, PSMB7, CHRNA4, COMT, P2RY1, THRA, HCK, APEX1, CMA1, NAT1, GDA, LGMN, ADCYAP1R1, LPAR6, TNNT2, CDC42, GRM4, CSF1R, FPGS, LPAR1, AKR1C3, HPSE, CYP17A1, SRD5A1, CA12, ESR2, FYN, CYSLTR1, ABCB11

Column: 41598_2018_29764_MOESM2_ESM.xlsx-Sheet1-Unnamed_3
Caption: for more detailed information about the compounds (Supplementary Table S1), putative targets (Supplementary Table **S2**)  Supplementary Table S2
Genes (963): CDK5, MMP3, BIRC2, RARA, ACP1, SLC18A2, KAT2B, UBA6, EIF4E, USP4, GRIK2, MTR, ADORA2A, PLAU, ATG4B, NCOA1, S1PR1, PDYN, PDE2A, TNNI3, DNPEP, CCNE1, CTSV, RNASEH1, HDAC7, SUZ12, PBK, TARS1, G6PC1, ASNS, SRD5A2, GCGR, GFPT1, PCSK6, PGA5, GALR3, IL1B, CASP9, PTK6, RNASE1, SCN3A, DAO, EIF4H, PTPN2, ADH7, GRIA4, PTPN12, GABRA6, PIN1, CA12, MMP13, HSD17B3, DNM2, PHOSPHO1, NOS2, CYP2A6, PIK3R1, NAALAD2, LGALS4, PYGB, CXCR1, CDC42BPB, GGH, BRD7, LPAR6, P2RY4, PPARG, THRB, HPRT1, TERT, HRAS, DDO, CDK18, CDK15, GLO1, PRMT5, CBR1, HSPA5, POLA1, ATF1, SLC1A7, CAPNS1, ALB, CPA1, PTGER3, GABRB1, SLC22A12, SLC22A8, NPEPPS, ELANE, ALOX12, ECE2, CFTR, UMPS, CA5B, PRTN3, ASAH1, SMARCA2, ACP3, GNPAT, CSNK2A2, PRKCD, RHOA, LTB4R, CYP11B1, HCAR2, SLCO2A1, ENPEP, CALM1, RBBP9, TRPM8, HLA-DRB1, KDM6B, HCK, NCSTN, LGALS9, STK17A, KDM2A, CTSC, CHRNA4, POLM, RXRG, CYP27B1, FABP3, P2RY12, PSMA3, FOLR2, CA14, PTPN22, SMS, EPOR, BBOX1, CASP4, PRKACA, TUBB1, HPGDS, NOX1, DTYMK, RARS1, DHCR7, MCL1, ELAVL1, SHBG, HKDC1, CCR6, ODC1, RBBP4, CX3CR1, CHRM3, KDM4A, SCN5A, IGF1R, CDK6, KDM4C, FCER2, HDAC4, UGT2B7, SLC1A6, CHRM2, NMBR, BRD1, PSMB9, DNMT1, MPG, GABBR1, XDH, PTK2, IARS1, ALPL, THRA, CTSB, ALDH5A1, CES2, RARG, AXL, MGAM, CD81, GBA1, ABL1, IL2, SIRT2, GABRA1, AKR1C2, APOBEC3G, ABAT, P2RY1, RORC, GPR183, ACE, RORB, NGFR, CHRNA6, CAMK2B, SAE1, LGALS3, DBH, KCNA5, GRM4, CDKL5, NRAS, PDE4D, PIN4, CAMK4, PSMB5, PTGS2, FEN1, CDK14, PTGER4, TACR1, ADA, CAMK2A, CASP8, DRD2, GLI1, SLC15A2, ESR2, PTPRF, CPT2, DUSP3, CDC45, ERAP2, MTNR1A, CASP10, JUN, MAOA, KDM4E, CDK13, CPN1, USP5, SIRT1, BACE1, MTNR1B, HSPA8, ERAP1, GSTA1, FNTA, PRKCA, MAK, KAT5, SERPINH1, CSNK1A1L, CMA1, SLC10A1, PSEN1, CYP17A1, PYGM, SPTLC2, IMPDH2, CHEK1, TBXAS1, GABRR1, PLA2G2C, ADAMTS4, GPR88, MGMT, ABCB11, PLA2G1B, PSMA5, ALPG, PGR, PDCD4, CA6, RNASEL, INMT, MAN2B1, MMP26, APAF1, P2RX3, MAOB, SRM, HTR4, SELP, KCNK9, TLR2, FAAH, CHRNA2, CYP4F2, RPS6KA2, HDAC6, LDHA, LYPLA1, CTSH, ATP12A, NOX4, PLCG2, GRM1, PTGFR, PAM, ACHE, EHMT2, KYAT3, G6PD, NR0B2, PSMB6, UBA7, LIPA, NEK2, KLF5, DPYD, PSMD14, SLC19A1, DNPH1, DHODH, SI, RPS6KA3, NLRP1, F2, CDK3, RXRA, ABCC9, APH1B, ABCC1, CTRB1, PSMB3, SLC6A11, ACVR2A, EDNRA, SLC7A11, CHRNA5, NR1D1, PDE4C, CDC25C, ACE2, MT-ND4, HTT, EBPL, RCE1, SLC28A2, DNM1, SLC22A6, HIF1A, CISD1, AURKC, SQLE, SLC1A1, TPSAB1, CNR1, PTGER2, SRD5A1, SMYD2, PTAFR, LDHB, TNNT2, HMGCR, PLA2G4A, NGF, SLCO4C1, NPC1, HEXA, TGFBR2, MIF, SPHK2, PLA2G5, SLC18A3, GRM3, CTSG, MME, DNMT3B, CSNK1G3, CASR, PARG, FGF1, RARB, GPR55, MMP8, HDAC11, CHRNE, POLL, FUT6, PIK3C2G, CDA, ADRA2C, GPR17, P4HB, HEXB, APEX1, AKT1, NFKB1, MTAP, PI4KB, FPR3, CILK1, S1PR5, HSPA1A, GRM8, SREBF2, RAC1, SLC5A1, CXCR3, NFKBIA, OGT, GRM2, ALDH3A1, XPO1, BHMT2, P2RX4, CCNA2, RNPEP, ADRA2B, FABP1, SETD7, CYP2C19, ADORA1, AMD1, TH, GABRB3, NFE2L2, PDE3B, KIF11, SELE, S1PR3, CDC25B, MPO, PDE1A, ADRA2A, NR1H3, CA4, LNPEP, NAE1, OGA, USP1, AHR, APH1A, SLC9A1, CDC25A, SMO, SETDB1, GNAI3, CYP2C9, S1PR4, POLK, CTSS, CDK17, CDK8, CHRNA7, DRD5, ECE1, ADORA2B, KMT5C, PYGL, PDE9A, MMP14, FABP5, ULK2, FDPS, NNMT, LGALS8, IGFBP3, NPPA, PIP5K1C, PSMA6, DDAH1, STK11, P2RX1, GCLC, TBXA2R, ADK, AKR1C3, KCNN3, PTPN7, SRPK1, PLA2G2A, ADRA1A, GRIK3, YWHAG, NOS3, ACR, CTSL, FFAR4, DHFR, DPP7, AMY1A, DPP4, HCN4, SLC6A5, FOLR1, PLAUR, PTGIR, GRIN2B, AKR1C1, CYP1A2, ABCG2, PTPN1, PIM2, CHAT, BMP1, IGFBP4, EGFR, APP, NEK6, SLC22A1, IDH1, NR4A2, TLR9, NR4A1, CELA1, MAP2K3, GRIN1, PHLPP2, POLG, PSMA2, PAX8, KCNA4, PLA2G4B, RBBP7, PIK3C2A, RAD52, DLG4, ALOX15B, PPP1CA, NR1H4, SIGMAR1, GHSR, PSMB7, CREBBP, LPAR5, PTGES, CPB2, HSD11B1, PRMT1, CTSD, PRKCE, KDM7A, MLYCD, ROCK2, CYSLTR2, VDR, EPHX1, MMP1, PLAA, DSTYK, NLRP3, ABCB1, TOP1, PLCG1, NAAA, PSEN2, XBP1, UCHL1, SLC6A7, TNKS, CNR2, BRD2, RPS6KB2, KLK3, KCNK3, FGFR1, KLK1, MITF, IGFBP1, LGALS7, SENP7, MYLK, MMP2, VEGFA, RORA, IGFBP2, CA1, TDP2, BRSK1, SLC5A2, GNAI1, HDAC9, SLC15A1, CTRC, RELA, PSMB1, GSK3B, DRD4, GLB1, GPR35, HSP90AA1, CES1, ANPEP, HDAC2, P2RX2, CDC42, MMP9, TYR, GSTM1, IMPDH1, MKNK2, NQO1, TOP2A, F3, CERT1, MGLL, LDLR, KCNN1, PTPN6, GRIA3, CD22, BRD3, NR0B1, ENPP2, P2RY11, ALKBH3, APOBEC3A, ABCC4, AURKB, CASP1, GART, PTPA, NUAK1, PTPRB, TLR8, OXER1, XIAP, PTPN13, INPPL1, CYP11B2, MSR1, ALK, EZH1, MMP16, FFAR1, PASK, FOLH1, VRK2, AR, CHRM4, FTO, NR3C2, MET, PGF, ESRRG, PSMA7, CSNK2A1, ADH1A, HARS1, CSF1R, CA7, PDF, CASP7, ADCY10, KDM1A, TLR4, CYP1B1, GLRA2, SLC22A2, NMUR2, MB, CPT1B, DAGLA, PSMA4, KCNA3, IKBKG, MDH1, AVPR2, TRPM2, MAPK3, MPEG1, SLC22A3, FABP2, NEU3, HDAC5, GSR, PRKDC, ALOX5, CAPN1, SLC6A1, SLC29A1, ADCY5, GLRA3, SETD2, PPM1A, FYN, QTRT1, TOP2B, C3AR1, PLA2G4C, CSNK1G2, GLRA1, SLC37A4, P2RY6, TDP1, P4HTM, AKR1B10, MAPT, HPSE, GC, KLK14, SELL, PARP14, PARP1, ACVR2B, MDH2, CASP6, BRPF1, PIP4K2C, SLC1A3, ALPI, HDAC10, EP300, PRNP, KMO, GABBR2, MMP15, P2RY14, TNKS2, LPAR1, QDPR, SLC46A1, ALOX15, GABRB2, SGK2, HSD11B2, CTSK, ACACA, HSD17B1, CYP1A1, GRK1, TRPA1, SYK, GBA2, ADRA1D, ARG1, ACER2, GABRA2, TRPV1, AKR1B1, LGALS1, PPM1B, PSMA8, SLC28A3, TSSK2, LTA4H, CYP3A4, RAPGEF4, MMP7, PKN1, MAG, FKBP1A, GRIA2, MARK4, TPMT, PSMB10, ICMT, CCNB1, CACNA1B, ADH1B, NAMPT, SLCO1B1, TUBB3, TYMP, SLC10A2, LPAR3, DUT, OPRD1, IDO1, FGF2, CACNA1D, HLCS, PCSK7, EHMT1, PSENEN, UPP1, TGM2, KLK7, HCRTR2, GFER, CPT1A, CACNA1H, DRD1, SLC5A7, LAP3, CCR4, STS, DAPK3, TGM1, NQO2, EPHX2, HSD17B2, EIF4A1, KCNMA1, TAOK1, GRIK1, GNAO1, TK2, FPGS, GABRA5, IGFBP5, METAP2, GPBAR1, KCNN4, FUCA1, CDK1, DYRK3, IGFBP6, KDM5C, B4GALT1, OPRK1, SHH, AOC3, TK1, PFKFB3, PPARD, SLC1A2, PDE3A, F2RL3, UBA2, P2RY2, PLA2G10, PHKG2, GABRA4, CASP3, SMAD3, ERBB3, KDM3A, ESRRA, NADK, TNF, CDK5R1, PREP, RNASE2, ATIC, S1PR2, BCHE, TAAR1, KCNN2, ANO1, PLG, CA9, CHRNB3, PRKAG1, PABPC1, PARP15, GRIA1, TACR3, CARM1, GDA, RXRB, PSMB4, RPS27, SMARCA4, NAT1, KDR, ESR1, CA2, YARS1, TP53, CYP19A1, CD38, FLT3, CYP2D6, CA5A, HTR3B, PSMB2, STK32A, F13A1, APLNR, PNP, CCND1, NOS1, DYRK4, HCRTR1, POLB, TTR, TAS2R31, ADORA3, BHMT, PTPN9, PTPRC, REN, CPB1, PGGT1B, ENTPD2, CTNNB1, PLA2G2F, NPC1L1, GABRG2, LGMN, SLC16A3, HDAC8, LYPLA2, COMT, PPARA, GSTK1, CDK4, NCEH1, SUV39H1, FSHR, ADRA1B, TYMS, PTPRA, NOD1, MAP2K7, EZH2, STAT1, SLC47A2, PSMB11, SCN4A, PTGER1, CHRM1, SPTLC1, SPHK1, ALDH1A1, SLC25A20, CPA3, PHF8, ADCYAP1R1, CCR8, PSMA1, CA13, CHRNB2, PARP3, ADH1C, CYSLTR1, PSMB8, FABP4, MMP12, CYP27A1, CA3, PPIA, GUSB, TNNC1, KMT2A, OTC, PTP4A3, CHRM5, PARP10, KLK5, PTPN11, CYP24A1, GABRA3, EBP, PTGS1, GAPDH, GABRR2, GGPS1, PIM1, FPR1, CXCL8, GRM6, EED, HDAC1, CAMK2D, FNTB, POLH, GLI2, SMPD2, ABCC2, PLA2G2E, DOT1L, ERCC5, HNF4A, CTDSP1, CREB1, GRIK5, SLC5A4, ALDH2, KYNU, ESRRB, ZACN, LPAR4, LSS, LPAR2, SLC5A11, AHCY, DYRK1A, PLA2G2D, CAPN2, CCNE2

Column: 41598_2018_29764_MOESM6_ESM.xlsx-Targets-Unnamed_1
Caption: to be the potential therapeutic targets of YPF decoction. Please refer to Supplementary Table **S6**  Supplementary Table S6
Genes (199): SHH, NFKB1, IL2, CDC25B, TNNT2, CCR8, MCL1, NPC1L1, RARB, EIF4E, MPG, PAX8, ADCY10, FOLR2, FUCA1, RAC1, CXCR1, CASP1, CTSL, ESR1, PPM1A, PSEN2, EGFR, LGMN, IKBKG, KLK3, TLR4, RORA, PRKCE, CTSC, FYN, NOD1, FGF1, CCND1, FOLR1, TUBB1, PRKCD, ABL1, CREBBP, KDR, SLC5A7, NFKBIA, PDCD4, APH1B, SLC18A3, NGF, HDAC7, RELA, APH1A, ROCK2, SLC18A2, PTPN11, CXCL8, CAMK2D, MMP2, CDC25C, ABCC1, RPS6KA2, GNAI3, MMP14, PPARG, HLA-DRB1, RAPGEF4, MAPK3, NR4A1, P2RY12, PRKAG1, PKN1, RXRA, TLR8, NLRP3, CDK5, MMP3, STK11, PSMD14, MET, PDYN, CREB1, TP53, HDAC5, CDC25A, EZH2, TUBB3, NCSTN, DAPK3, CHAT, CALM1, MMP9, KAT2B, FGF2, HDAC4, CCR4, PPARA, CSF1R, PTPRF, PPARD, PIM1, FABP1, SLC9A1, EP300, CASP6, PTPN1, TLR2, PTPN7, POLB, DUSP3, FGFR1, PLAU, MITF, CDC42, PGR, CAMK2A, CASP7, ACHE, ADCY5, CDK6, HRAS, CCNE1, RARA, FFAR1, PRKCA, NRAS, MMP1, MAP2K3, HSPA8, PGF, HIF1A, TRPM2, CASP8, MMP16, CTNNB1, NR1H3, ESR2, POLL, RORC, LDLR, EPOR, AKT1, LPAR5, FABP2, CPT1A, VEGFA, RXRG, CDC45, CDK5R1, HDAC2, CPT2, NLRP1, SIRT1, RPS6KB2, MAP2K7, PTK2, CTSH, HDAC8, HCK, CPT1B, MKNK2, HSP90AA1, HDAC6, HSPA1A, CSNK2A1, PTPN6, CTSS, PSEN1, TGFBR2, CDK4, ABCB1, HDAC1, PRKACA, IGF1R, FABP4, SLC29A1, CTSB, ACP1, TAOK1, XIAP, GNAO1, SMO, CASP9, KCNMA1, CCNA2, VDR, FABP5, TNF, KCNN4, RXRB, RHOA, CASP3, APEX1, TNNI3, CCNE2, SGK2, CAMK2B, FABP3, HDAC10, IGFBP3, BIRC2, PLCG2, CHEK1
